Paper: PMC4082311
Gene lists read by software from the paper's tables and supplementary files (Rummagene). Names were converted to human gene symbols, whatever the organism studied; row order is not kept.

Column: NIHMS58323-supplement-ED_Fig9.pdf-0-; NIHMS58323-supplement-ED_Fig9.pdf-0-Unnamed_7; emss-58323.pdf-0-Unnamed_0
Caption: on human cells from the BM of long-term engrafted NSG mice (Table 1 and **Extended Data Fig. 9**)  Indels quantification on the intended “on” target and candidate “off” target genomic sites of IL2RG ZFNsa, Indels quantification expressed as percentage of the total number of reads for each sample and target. The untreated (UT) sample F is shown in the rightmost column. 0-values underlie undetected events due to low sequencing reads coverage (see Supplementary Information). b, Table of p-values obtained comparing the number of indels for each target and its untreated control sample (Fisher exact test for contingency data). p-values allowed distinguishing real accumulation of indels (labeled with a green arrow close to the p-value) from background noise (marked with a yellow horizontal bar). Only SCARB1 and SLC31A1 show indels in samples A, B and D at a frequency significantly higher than the untreated sample. c, Indels frequency distribution along the amplified genomic sequences of the positive control IL2RG and the two loci that showed a low but significant off target activity, SCARB1 and SLC31A1. The x-axis represents the amplified sequence in base pairs while the y-axis shows for each base the percentage of reads that reported indels for each sample after noise subtraction (see Supplementary Informations). Note that indels mainly occur in the central region of the amplicon, corresponding to the spacer between the genomic sequences expected to be bound by the ZFNs. d, Representative sequence alignments of retrieved indels in IL2RG (sample A), SCARB1 (from samples A and B) and SLC31A1 (from samples A and D) focusing the analysis on the region bearing identity or homology to the intended ZFNs target sequence. For each sequence type the relative frequency of retrieval in the sample is reported as percentage. As showed in (c) indels mostly occur in the central spacer region between the 2 ZFN binding sites (underlined)
Genes (10): C2CD5 ANKFY1 RBFOX1 SLC31A1 SEC16A FAM133B IL2RG SF3B1 TRIM43 SCARB1
